Paper: PMC8213541
Gene lists read by software from the paper's tables and supplementary files (Rummagene). Names were converted to human gene symbols, whatever the organism studied; row order is not kept.

Column: main.nxml--Primers
Caption: using SYBR Green Master Mix. The primer and siRNA sequences were shown in the **Table 1**  The primer and siRNA sequences used in this study18SRNATRIM28ACE2TMPRSS2IFNGR1IFNGR2ZNF90ChIP primer1ChIP primer2siRNAsTrim28–1Trim28–2ZNF649ZNF736
Genes (8): ZNF90, TRIM28, IFNGR1, ZNF649, ACE2, ZNF736, IFNGR2, TMPRSS2
